Gene lists read by software from the paper's tables and supplementary files (Rummagene). Names were converted to human gene symbols, whatever the organism studied; row order is not kept.

Genes (6): TYRP1, SLC45A2, TYR, OCA2, GPR143, SLC24A5
Column: 41598_2017_Article_4401.nxml--Albinism_subtype
Caption: biosynthesis pathway are known to cause forms of OCA and OA: TYR (tyrosinase), OCA2, TYRP**1**  Table to describe HGNC approved gene names associated with the subtypes of OCA and OAOCA1AOCA2OCA3OCA4OCA5OCA6OCA7OA1

Paper: PMC5493628
